Paper: PMC12675167
Source: Rummagene, which extracts columns of genes from supplementary tables. Genes are given as human symbols even where the study used another organism, and not in the table's order.

Column: Table1.xls-Supplementary_Table_6-Supplementary_Table_6_Overlapping_targets_between_differential_metabolites_and_Pca
Genes (32): AHR, AKT1, AOC3, AR, CHEK2, CNR1, CYP17A1, CYP19A1, ESR1, ESR2, FAAH, ILK, KDR, MAPK1, MAPK14, MIF, MPO, PHLPP1, PPARA, PPARD, PTGER4, PTGS2, PTPN1, RARA, RARB, RARG, RORA, RXRA, RXRB, RXRG, SRD5A2, TRPV1
